Source: Rummagene, which extracts columns of genes from supplementary tables. Genes are given as human symbols even where the study used another organism, and not in the table's order.

Genes (46): ACAA1 ACAT1 ACTG1 ALDOA CALR CKAP4 CLIC1 DDOST DDX17 EEF1G EEF2 ERP29 HM13 HMOX2 HNRNPF HNRNPU HSPA5 HSPA9 HYOU1 KHSRP LDHA NPM1 P4HB PABPC4 PCBP1 PDIA3 PDIA4 PDIA6 PGK1 PHB1 PHGDH PPIA PPIB PRDX2 PYGB RACK1 RPN1 RRBP1 SPAG1 STT3A TKT TMX1 TUFM VDAC1 VDAC2 XRCC6
Column: elife-37168-table1-data1.xlsx-Sheet1-Unnamed_1
Caption: vary from 1.4 to 2.8. The full list of 90 proteins is available in **Table 1—source data 1**  Excel spreadsheet showing the competition ratio data for all 90 proteins that were identified as targets of 147 in every replicate and every cell type

Genes (554): ABCD2 ABCD3 ABCF1 ACAA1 ACACA ACAT1 ACLY ACOT7 ACSL3 ACSL4 ACSL5 ACTG1 ACTN1 ACTN4 ADAR ADAT2 ADRM1 AHCY AHSA1 AIFM1 AIP ALDH18A1 ALDH2 ALDOA ALDOC ALG1 AMOT ANXA2 ANXA4 ANXA5 ANXA6 ANXA7 AP1G1 AP2A1 APEH APEX1 API5 APMAP APOB ARCN1 ARF1 ARF4 ARF5 ARPC2 ARPC3 ARPC4 ASNS ASPH ATG3 ATP5MK ATP5PD ATP5PO ATXN2 AVEN AZGP1 BAG2 BAG3 BAG5 BCAP29 BCAP31 BID BOLA2 BPNT1 BST2 BTAF1 BTF3 BUB3 C1QBP CALD1 CALR CAMLG CAND1 CAP1 CAP2 CAPZB CARM1 CBR1 CBS CBX3 CBX5 CCDC6 CCN6 CCT6A CD151 CD2AP CDC37 CDC42 CKAP4 CLIC1 CLIC4 CMBL CMC2 CNBP CNDP2 COMT COPA COPB2 COPS4 COPS8 CPNE3 CPSF6 CPSF7 CRKL CSE1L CSN2 CSN3 CTH CTSA CUL4B CYB5B DAD1 DBNL DCD DDB1 DDOST DDX1 DDX17 DDX18 DDX21 DDX3X DDX5 DDX50 DDX6 DERL1 DHCR7 DHFR DHRS2 DHRS7 DHX15 DHX30 DHX9 DIS3 DLD DNMT1 DNPEP DNPH1 DSC1 DSG1 DSG2 DUT ECH1 ECPAS EDC3 EDC4 EEF1D EEF1G EEF2 EFHD2 EIF3A EIF3B EIF3C EIF3D EIF3E EIF3G EIF3H EIF3I EIF3L ELAVL1 EMD EMG1 ERMP1 ERO1A ERP29 ERP44 ESYT1 ETFA ETFB EWSR1 FAS FASTKD4 FDPS FEN1 FHL1 FKBP3 FKBP4 FKBP8 FLNA FLNB FMR1 FOXK1 FSCN1 FTO FUBP1 FUBP3 FUS FXR1 G3BP1 G6PD GANAB GCN1 GDPD1 GET4 GFPT1 GGCT GGH GLOD4 GLRX3 GMDS GNAI2 GNAS GOPC GPHN GSDMA GSTM3 GSTO1 GTF2I H1-0 H2BC12L HACD3 HADHA HADHB HBB HCCS HCFC1 HDGF HGS HK1 HK2 HM13 HMGN2 HMOX2 HNRNPC HNRNPD HNRNPF HNRNPK HNRNPL HNRNPM HNRNPR HNRNPU HPRT1 HSD17B10 HSDL2 HSPA5 HSPA9 HSPB1 HYOU1 IGF2R ILF2 ILF3 INO80 IPO4 IPO5 IPO7 IRAG2 IRF4 IRS4 ISOC1 ISYNA1 ITPA KCMF1 KHSRP KIF5B KLC1 KPNB1 KPRP KRT8 LAGE3 LAMP2 LARP1 LARP4 LASP1 LDHA LDHB LIMA1 LMAN1 LMAN2 LMNA LMNB1 LMNB2 LYAR MANF MAP1B MAP4 MATR3 MAVS MCCC1 MCM2 MCM3 MCM4 MCM5 MCM6 MCM7 MESD MGST2 MICOS13 MIEN1 MOGS MRI1 MSH2 MT-CYB MTMR1 MXRA7 MYH10 MYH9 MYL6 NAA15 NAA50 NAMPT NASP NCBP1 NEFH NEFM NIBAN1 NOC3L NONO NOP56 NOP58 NPLOC4 NPM1 NQO1 NSDHL NSF NTPCR NUDC NUMA1 NUP35 NUP50 NUP58 NUP62 NUP98 OAT OGT OTUB1 P4HA1 P4HB PA2G4 PABPC1 PABPC4 PABPN1 PAIP1 PARK7 PARP1 PCBP1 PCBP2 PCCA PCCB PCNA PDCD11 PDCD4 PDE12 PDIA3 PDIA4 PDIA5 PDIA6 PDS5A PELP1 PEPD PFDN2 PGK1 PGK2 PGM2 PHB1 PHB2 PHGDH PLIN3 PLP2 PML PMPCB PMVK PNPO POF1B POMC POTEJ PPIA PPIB PPID PPM1G PPP1CA PPP2R1A PPP4R2 PPP5C PPP6R3 PRDX1 PRDX2 PRDX3 PRDX4 PRDX5 PRDX6 PRKDC PRMT1 PRPF19 PSIP1 PSMD1 PSMD2 PSMD3 PSMD6 PSMD8 PSME1 PSME2 PSMG1 PTBP1 PTGES2 PUM3 PYGB PYGL RAB10 RAB13 RAB1A RAB1B RAB2A RAB5A RAB5B RAB5C RAB7A RAB8A RACK1 RALY RAN RAP1A RAP1B RBBP7 RBM14 RBM26 RBM8A RBP2 RCC2 REEP5 RGS11 RIF1 RO60 RPL14 RPN1 RPN2 RRBP1 RRM1 RRP1 RRP12 RTN3 RTN4 S100P SAAL1 SACM1L SAFB SAFB2 SARNP SCFD1 SCRIB SEC13 SEC63 SELENOK SELENOT SEPTIN7 SEPTIN9 SF3A2 SF3B2 SF3B3 SF3B6 SFPQ SFXN1 SLC25A10 SLIRP SMC2 SMC4 SND1 SNRPD1 SNX1 SNX2 SNX6 SPAG1 SPART SPCS2 SPTBN1 SRP14 SRP19 SRP68 SRP72 SRPRA SRPRB SRRM2 SRSF1 SRSF3 SSRP1 STAU1 STIP1 STK26 STRAP STT3A STT3B STUB1 SULT1A1 SULT2A1 SUMO2 SYK SYNC TAB2 TACC1 TAF15 TBCA TBCB TFG TFRC TGM1 TGM3 THEM6 THOP1 TIA1 TIAL1 TIMM50 TKT TLN1 TMED9 TMX1 TMX2 TMX3 TMX4 TNPO1 TNPO2 TOMM34 TOMM40 TOP1 TPD52L2 TPM3 TPX2 TRA2A TRAP1 TRIM28 TSFM TSN TUFM TXLNA TXLNG TXNL1 TXNRD1 TYRP1 U2AF2 UBA1 UBAP2 UBC UBE2K UBE2M UBTF UBXN4 UCHL1 UGDH UIMC1 UMPS UQCRC1 UQCRC2 VAPA VAPB VASP VBP1 VDAC1 VDAC2 VDAC3 WDR18 WDR77 WIZ WNK1 XRCC5 XRCC6 ZC3HC1 ZFP42 ZMPSTE24
Column: elife-37168-table1-data2.xlsx-Sheet1-Unnamed_1
Caption: Table 1—source data 1 and the list of all identified proteins is available in **Table 1—source data 2**  Excel spreadsheet showing all the proteins identified among the affinity-purified targets of 147

Genes (18): CKAP4 CLIC1 ERP29 HM13 HMOX2 PABPC4 PCBP1 PDIA3 PDIA4 PDIA6 PHGDH PSMA1 RPN1 RRBP1 TMX1 TXN TXNDC5 VDAC2
Column: elife-37168.nxml--Symbol
Caption: one-tailed Wilcoxon signed-rank test p value < 0.05. These 19 proteins are listed in **Table 1**  Protein targets that are covalently modified by 147.10.7554/eLife.37168.009Table 1—source data 1.Excel spreadsheet showing the competition ratio data for all 90 proteins that were identified as targets of 147 in every replicate and every cell type.10.7554/eLife.37168.010Table 1—source data 2.Excel spreadsheet showing all the proteins identified among the affinity-purified targets of 147CKAP4PDIA4PDIA6PDIA1 (a.k.a. P4HB)PDIA3TXNTXNDC5HMOX2CLIC1TMX1VDAC2PCBP1RRBP1PSMA1PHGDHHM13PABPC4RPN1ERP29

Paper: PMC6080950
